Gene lists read by software from the paper's tables and supplementary files (Rummagene). Names were converted to human gene symbols, whatever the organism studied; row order is not kept.

Genes (11): AXL CD14 CD19 CD33 CD34 CD38 CLEC10A IL3RA NCAM1 PTPRC XCR1
Column: fimmu-15-1297338.nxml-Table_1-Antigen

Paper: PMC10943691
